Paper: PMC3495881
Source: Rummagene, which extracts columns of genes from supplementary tables. Genes are given as human symbols even where the study used another organism, and not in the table's order.

Column: 1471-2407-12-381-S1.docx-0-Gene
Caption: or pharmacodynamics in tumour cells and cardiomyocytes available on the Pharmacogenetics Knowledge Base (PharmGKB) [**1**]  Additional file 1Table S1.Genes associated with doxorubicin pharmacokinetics or pharmacodynamics in cancer cells or cardiomyocytes as identified in the PharmGKB knowledgebase. Those genes identical to and related to genes significantly changing expression upon acquisition of doxorubicin resistance in MCF-7 breast tumour cells by microarray analysis (false discovery rate of 0.01) are listed in bold regular font and bold italics font, respectively. The fold change in gene expression is also listed for upregulated (+) or down regulated (−) genes  Click here for file
Genes (11): AKR1A1, AKR1B1, AKR1B10, AKR1C1, AKR1C2, AKR1C3, AKR1C4, AKR7A2, CBR1, CBR3, RPS28
